Paper: PMC11382881
Gene lists read by software from the paper's tables and supplementary files (Rummagene). Names were converted to human gene symbols, whatever the organism studied; row order is not kept.

Column: jciinsight-9-172614-s153.pdf-17-LIPA
Genes (17): LITAF MAN2B1 MCOLN1 NAGA NAGLU NAGPA NCOA7 NEU1 NPC1 PGRMC1 PLA2G15 SGSH SLC11A1 SLC17A5 SMPD1 SORT1 WDR7
